Gene lists read by software from the paper's tables and supplementary files (Rummagene). Names were converted to human gene symbols, whatever the organism studied; row order is not kept.

Genes (37): BCL6, CCL2, CCR8, CD14, CD163, CD19, CD2, CD27, CD3D, CD3E, CD68, CD79A, CD80, CD8A, CD8B, CTLA4, FOXP3, GATA3, GZMB, IL10, IL13, IL17A, IL21, IL6, IRF5, KIR2DL1, KIR2DL3, KIR3DL1, KIR3DL2, LAG3, MS4A4A, STAT1, STAT3, STAT4, STAT5B, STAT6, VSIG4
Column: 12885_2021_8699_MOESM2_ESM.docx-2-Gene_markers
Caption: were used for Cox survival regression analysis; clinical characteristics are shown in Supplementary Table **1**  Additional file 2: Table S1. The clinical characteristics of 344 HCC patients in TCGA. Table S2. The clinical characteristics of 124 patients with grade III HCC in TCGA. Table S3. Correlation analysis between COMMD2/3/10 and relate genes and markers of immune cells in TIMER

Paper: PMC8424899
